Paper: PMC5617769
Gene lists read by software from the paper's tables and supplementary files (Rummagene). Names were converted to human gene symbols, whatever the organism studied; row order is not kept.

Column: v1.xml-Table_4-Gene_Symbol
Genes (6): NBEA MVP ARHGAP35 SPRED1 NUP93 CCDC73
